Paper: PMC5981231
Source: Rummagene, which extracts columns of genes from supplementary tables. Genes are given as human symbols even where the study used another organism, and not in the table's order.

Column: fcimb-08-00177.nxml--Host_molecules
Caption: immunity usually fail to control most herpesviruses (Fitzgerald et al., 1985; Krug et al., **2**)  Primary immunodeficiencies and the outcome of herpesviral infectionsPRF1, STXBP2ITKCD27MAGT1STK4CORO1ASH2D1AMCM4OX40IFNGR1DOCK8, NEMO, GATA2, STAT1 GOF, STK4, WHIMSTAT3 LOFCXCR4WASUNC-93BTLR3PRF1UNC13D
Genes (14): STK4, MAGT1, WAS, CD27, CORO1A, UNC13D, CXCR4, PRF1, MCM4, ITK, TNFRSF4, SH2D1A, TLR3, IFNGR1
